Paper: PMC6275008
Gene lists read by software from the paper's tables and supplementary files (Rummagene). Names were converted to human gene symbols, whatever the organism studied; row order is not kept.

Column: ijms-19-03477.nxml--Terms
Caption: normalized by internal reference. All primary antibodies used in this study are listed in **Table 4**  Antibodies used in this studyCD9CD29CD44CD73CD90CD105CD166Galectin-1SPARCITGA3ATP1B2RXFP2Rabbit IgG-Isotype controlMouse IgG-Isotype controlHRP-conjugated goat anti-rabbit IgG (H + L)HRP-conjugated goat anti-mouse IgGGoat anti-rabbit IgG H&L (Alexa Fluor 488)Goat Anti-mouse IgG H&L (Alexa Fluor 488)
Genes (10): ATP1B2, THY1, SPARC, ALCAM, RXFP2, CD44, NT5E, ITGA3, CD9, ITGB1
